Paper: PMC11153241
Source: Rummagene, which extracts columns of genes from supplementary tables. Genes are given as human symbols even where the study used another organism, and not in the table's order.

Column: main.nxml-Table_1-Gene_name; main.nxml-Table_2-Claris_gariepinus_protein
Genes (5): FOXL2, HSD17B2, CYP11A1, DMRT1, HSPA1A
